Paper: PMC10082495
Source: Rummagene, which extracts columns of genes from supplementary tables. Genes are given as human symbols even where the study used another organism, and not in the table's order.

Column: 12967_2023_4081_MOESM2_ESM.xlsx-High_vs_Low_diff2-GeneName
Caption: 3A. Compared with the control group, the intersection of differential expression gene (DEGs) among HS-**2**  Additional file 2: Table S1. DEGs of human fibroblasts treated by RB. DEGs screening condition is (log2FC > 1 or < -1, P < 0.05)
Genes (1606): MAP1S DDO SNAI1 APOL4 RGS16 SLC46A2 FMOD UPB1 VNN2 MXRA5 TRAPPC6A ABCA8 PDLIM1 LRRN1 CA2 DLX2 PNPLA3 TRPC4 PLEKHG3 ZBTB47 MAP3K8 PCDHB7 LAMA4 ASAP3 NTN3 ADAMTS1 CHDH ITGA11 CUBN CCDC136 KREMEN1 PGD RARRES2 NFIB AGT ALDH1A3 DOK5 RAP1GAP FZD7 TRIM17 CYS1 LRP6 SEMA6A DSCAM DYNLT5 EFHD2 G2E3 ADA2 CETN3 CLEC4A SAMD11 FCN1 KCNN4 EXTL3 CHRD SPAG4 SMC3 ADAMTSL3 HCN2 IGFBP5 ZDHHC7 EPCAM BCORL1 OVGP1 LSAMP KLC3 SLC24A4 TFEB MEFV LMOD1 CHODL OSBPL5 SGCG SLC16A6 SERPINF1 CCR10 NFIA PBX4 SLITRK5 RUMY3 TRPV4 PLAC8 TMEM88 DUSP26 FLNC PCDHGB6 ZW10 TLR4 MATR3 C1QTNF7 MME FAM169A LEF1 CORO6 LRRC15 HOXA3 CLDN4 SLC71A2 MMP15 MT1F DAW1 F3 VGF GYPE EPS8L2 CLU SQOR USP43 TIMMDC1 ARSI PDE4D TRIM55 NTSR1 TRIM7 SPESP1 ACO1 COL8A2 CCNJL HMSD KCTD4 PKDCC MMP1 PLXNB3 MFAP4 SUN3 CPQ DHX15 CPA4 FCGRT FNDC5 FCGR1A OR4D1 MANSC1 PPM1E SPON1 FBLN1 CD24 C3orf80 PRR15 CXADR STS NRCAM NCDN CNTF RND2 EPB41L4B S1PR5 SLC18A1 CATSPER3 EGR2 SNX11 PRICKLE3 C1orf56 SLC35F2 LIFR CFH PPP1R13B GPR20 SLC29A4 TTYH3 ZNF667 DOK6 TREX2 CTHRC1 LRIF1 BDKRB1 RASSF4 BLVRB RNF122 DKK2 MEX3B SPCS2 GPAT2 IL1A PLN GJB2 MAP2 SORT1 SIK1 COCH SF3B1 RAB5B BFSP1 TEKTIP1 RBP1 SFMBT2 OSCAR CTSV PLEKHA6 IL12A MMP16 CORIN TSC22D3 HTR2A CNKSR2 C19orf12 NAALAD2 AMDHD1 DNER TPPP3 LIMK1 CNTNAP3B ZNF713 ARL11 PTGIS HLA-B FERMT1 RBM47 HID1 MTMR11 PIK3R2 PTPRD PCTP TTYH2 TMEFF2 ITGB1BP2 SYT14 POFUT1 IL4I1 RFX3 CLEC11A PRG4 FANCE CAPSL FGFR2 G0S2 PODNL1 KREMEN2 PDE1C CYTL1 PYCARD GPR19 KLF14 IFI44 ICMT MS4A4A THBS2 ADAM8 IGF2 SUB1 F2RL2 SGIP1 C20orf144 DMRTA1 PSPN ADRA2A STAC NLRP12 XYLT1 SLC1A7 PIGZ ALPK3 CCDC3 PLA2G5 TCF4 CRHBP LYL1 PGM1 TOR1B FN1 KRABD2 TRPC6 FBXO3 MINPP1 FBXO41 ZFP64 AP1S3 ANKRD2 DMTN SYT7 PRDX1 CRIP1 DACT1 C1orf54 RAPGEF4 VGLL3 LRRC2 MXD1 KCNQ3 CLEC2D SMURF2 NKTR FRRS1 RARB ATRX SHROOM2 C16orf89 OTC NEDD9 FOXL2 RASSF9 LYPD6 BACH2 GALNT3 CXCL12 SCAND3 GIPC2 TMEM121 GREB1L NIPAL4 DISC1 HTR1D ZNF853 SH2D2A SEMA3D NPW HAND2 EFNA1 PAK6 CHRM2 LRP4 TTLL12 RERG IGSF10 ID1 TNFRSF25 CCR7 HHIPL2 NCF1 SMC4 RB1CC1 NLGN1 PLXDC2 TOX FSTL3 MARCKSL1 ASIC3 ANKRD33B MRPL51 ZNF268 TENM2 HMOX1 IL21R C1QL1 BPI ACTC1 GALNT12 ACTBL2 RNF212 KLF8 MBP TSPAN31 ZNF219 GALNT13 CA13 POLR3G KIF5A SC5D FOXF2 HOXB6 ANKRD30B HRK FGFR4 GBP5 NEURL1 BRIX1 ZG16B RAB38 SHISA2 CAP1 CCL28 TIMP2 PPARGC1A SERPINA1 PIK3C2B TMEM233 MASP1 RCVRN ZNF391 TXNIP MFSD1 IL32 KRT81 CNTN4 SLIT2 ADAP1 SYNE2 AMIGO2 ZNF334 SHOX2 LUC7L3 FAP TM4SF18 LMO1 ITGB8 ESM1 NDUFB3 CPT1C RPA4 ZNF467 PRRT2 ROGDI ADAMTS8 DOCK4 DBNDD2 SERPINE2 PPP1R1C TBC1D4 PDZRN3 LPAR3 KRTAP1-5 IL16 AHR ECSCR TAF12 ACP5 MAOA TUBB4A SPR YTHDC2 AOX1 ROPN1 THBD ADGRE3 IL20RB KCND3 EXTL1 NRARP PNLDC1 ARHGEF3 ADPRHL1 PI16 BCHE HMOX2 EDNRB NXNL2 SLC1A3 CIMAP1C PTGES3L-AARSD1 RASEF ABTB3 VWCE PCED1B MAP2K6 GRB7 APBA2 LAMTOR2 EFNB1 C9orf43 TNFRSF11B ZNF556 NXN C20orf96 ABAT PTX3 MYOZ3 GDF15 SALL2 RRAGD CD33 LAMA5 BMPER ADAM19 VSTM5 ICA1 RBP5 C5AR1 NPTX2 PPP1R17 RGN BHMT TNFRSF1A PLAG1 COL1A2 ALAS1 DSG2 RGMA MAP4K3 TMEM204 FKBP9 BTC ARHGEF10L FGFR3 S1PR4 GRIA3 HNRNPH3 ZNF14 DOCK3 EYA4 LYPD6B XRN1 PSD SLC37A1 THUMPD1 LNX1 AMY2B NEFH CLMB PLCE1 ZNF385D PAX9 TMEM98 EEA1 EREG DPYSL2 TNFSF10 LY6K CCRL2 CTNND2 CHL1 N4BP3 TNFRSF21 GPR85 PDGFB TLE2 SNCG TOM1L1 OSBP2 PTGS2 CHST6 ASB5 PKP1 HAPLN1 TEX15 PCDHB16 LAMP3 CYP2D6 CDKN1C ALDH3B1 TSPAN1 SPEG OAF RASGEF1A TRIM23 HOXA2 THOC3 NREP RALBP1 CBX1 IDH1 GFRA1 LACTB2 TRAFD1 SORL1 CHAC1 DNAL4 ICAM4 SPATA45 ABHD8 KLF4 VWF STK32B SIM2 HSD11B1L ASH2L WNT7B C11orf52 SULF2 NYAP1 GALNT5 BEX5 IFI44L PALM2AKAP2 ROCK1 SIT1 SLCO3A1 ABCG2 MYEF2 DCTN6 SPIN2A ZNF488 IFITM10 HSPB7 CCNT2 MLEC HGF OSM PCDH1 ZNF660 FOXE1 NOG CACNG3 XKR5 MYO7A MS4A6A PDE10A KCTD15 POLD3 COL5A1 LTBP1 TMC4 CSF3 SMIM1 FGF11 MAFB RASGRF2 TNFRSF1B TRAF3IP3 KLF5 NFE2L1 FBLN2 SLAMF8 TLR3 GDI2 CHST15 PCDHGA3 NLRC4 JPH2 HOXC6 KRT15 FGF18 CLEC12B ULBP1 PTPRO IGDCC4 TTC39A SHC2 TDRD9 DYNLT4 CARD11 VCAN CAMK1D KCNH5 ZNF732 STMN3 MGAT5B SERPINA3 GNAL NMNAT3 DBP GAL WFDC1 PGM5 PRKCZ KCNH1 CTTNBP2 LYPD1 CBX2 DDX43 PLA2G3 PRKAR1A MMP2 PCDHB14 PPP1R15A AFF4 ETNK2 CPZ SDR42E1 FIBIN SLC16A12 ELOVL2 PODN KCNJ13 GPR146 L1TD1 ITGA8 HAL TNFRSF10C PIGV HNMT STAT1 SLFN13 PADI2 TMEM170B SPATA25 HHIP PIANP PREX1 FAM180A ACKR4 KNDC1 ZGLP1 NHSL2 LGALSL ANXA10 PLEKHB1 WNT2B NGEF FOXQ1 ZNF185 MYO16 ZNF280B RHEBL1 NUAK1 PDLIM3 MED18 PLTP KCNJ15 MDP1 SLAMF7 DACH2 IGSF6 ARHGAP28 DSP LAMP5 CCL20 PLOD3 MALL TMEM178B TSHZ2 PTPRU MAST3 LRRC32 BATF CNIH2 SLC4A7 SLC7A2 HSD11B1 NUFIP2 TSGA10 MORN4 FPR1 RNF182 ARSJ FEZ1 TNFSF4 TRAM1L1 TINAGL1 MOV10L1 DUSP6 TOR4A CMTM8 CD1A MEX3A AJAP1 EYA2 NRTN GBGT1 TMEM160 WNT9A C6orf132 ANO3 CCDC8 SMCO3 PRSS35 HS3ST3A1 LRP1 TGFBR3 NCAM1 ANKRD1 PRSS21 ST6GALNAC3 HOXA5 PCDHB5 SULF1 CPS1 EDIL3 SNURF CLSPN FAM184A TXLNA TMSB15A TCIRG1 RELN NDNF CGB7 OAS1 CACNA1H HTRA3 NHLRC4 MTG2 ZNF473 MGAT4A CLTA PALMD STAP2 ITIH3 KCNJ2 CD74 NDUFC2-KCTD14 FOLR3 AGPAT4 OXER1 TSPAN11 SLAMF9 KANTR RASL10B ENPP3 CAT RGS1 DYNC1I1 BUD13 SCN3A RPRM SYNGR1 GALNT15 GLIS1 N4BP2 CREB3 CD244 KCNS1 FRRS1L MICAL3 DEF6 PTGFRN NTN1 DCLRE1B PLEKHA7 PLAU UCHL1 SOX11 BRSK1 LAMA2 IP6K3 PPP1R3G ZNF474 PLEKHG5 VASH1 HAVCR2 GNAO1 ASPHD2 ISL2 ARL17A VAV3 INSIG1 TMCC3 CDK18 MAP4K5 PARP12 PGBD5 CFD SYCE1L ALOX5AP KRT34 VASH2 PTPRN ADAMTS10 DNAJC12 GLDC TGM1 ESYT3 AP1M2 B4GALNT4 PCDHB10 SCD5 TLE4 KCNH2 MARVELD1 BMP4 CYP11A1 HBP1 CFI RBM38 TBX21 NTNG2 GNPDA1 ZFP36L1 SOCS2 THBS3 SMKR1 IL27RA CAMK2N1 CDK4 PLEKHG4B SEMA3F ANKRD22 C1R ADIRF TMEM150C HFE LRFN5 ISM1 CAMKK2 PKIB ELMOD1 TBC1D2 DENND2A CNTN3 ZFHX4 ZBTB11 REEP1 LIPH SHANK2 PILRA LGALS12 ABI3 ATP6V1D TUBB3 KCTD16 CHRDL1 LAT2 GLDN AMTN TOLLIP EFNB3 SLC30A3 PITX1 MICAL2 ADH6 GRIN2A GALNT18 THY1 DUSP5 CYP27B1 TSACC CXCL3 ADCY4 PAX8 ELFN2 KRT18 SPTBN5 UTS2 ADM CAMK1G PADI1 MEIS2 MTUS1 AKR7A2 WNT11 KALRN DPYSL4 CPNE7 RPS6KA6 ABCC9 CD40 CLIC6 OPN3 GARIN5A SPECC1 RASA4B PKN2 FOXP1 CNNM1 COL4A4 PAMR1 ADAM28 SHISA3 BMF CXCL8 S1PR1 CYLD ARMC7 EIF5 QPCT STT3A EFHD1 PDZD2 PLBD1 SLC27A6 PAPPA THOC1 FCGR2A ARL4C ACVR2A FLG CD163L1 CDON VSTM2L CYB5R2 EDA RAPGEF2 COL9A2 PLAT PACSIN3 GBP4 CDRT4 GJA1 GCNT4 DLL3 RPS6KL1 EPHB2 EPHA3 HS3ST1 SERTAD4 MDFI ZNF454 SLC26A4 CIMAP3 BBX FSCN2 PRAM1 NCF2 LGALS2 TMEM176A ADCY8 CYSLTR1 PERP RIF1 CACNA2D3 AIG1 GPAT3 MARK1 SLC25A34 EVI2A BATF3 CBLB LIF GALNT6 CDC14A IL33 NLN TRPA1 IGF2BP3 TRAK1 DUSP2 ADAP2 LDAF1 ABCA13 LRRN4CL PCDHGB3 TRO GDNF ADA MARVELD2 KIAA1614 FAM117A VSIG2 FNBP1L UNC5B ELN ORMDL2 VNN1 DARS2 EXPH5 TIMM13 KISS1 RUNX1T1 CDH18 SLCO5A1 GPM6B PDE11A APLP2 MSTN NRXN2 DOK2 DNAJB4 FMN2 PGF PALM PPP2R2B GAB2 EPB41L4A CACHD1 CD9 DHCR24 CD1E CD52 LGALS9 CPPED1 KIAA2013 GNGT2 LRRN3 HUS1B OR2A4 PLXNA4 ACTR3C SUSD1 CHST1 HES1 KCNG1 C16orf95 LCP1 MT1M KIAA1217 CD180 NACC2 CALY MYH15 GALK1 CD53 REV3L MGST2 RAC2 ISLR NRGN KLF17 LCE1F WNK3 ALPL TUSC2 TGFB2 GLTPD2 C1QTNF6 RGL3 LPAR4 SERPINB3 ST8SIA5 PRRG4 VWA1 NDC80 SKIL ST3GAL4 KCNT2 SBK2 HRH2 IER5L DCUN1D1 IRS2 TNFRSF6B AKR1B10 ANKRD26 IL11RA SIPA1L2 RORA RETREG3 LRRC20 ARRB1 PFKFB2 SYT1 COBLL1 VSNL1 CALHM2 LRFN3 GALNT2 SLC25A18 NNAT NALF1 TNNT2 HYDIN ERG PNMA2 FGL2 ZNF730 RNF112 CLDN7 BEX1 HIF1A GPC4 RHOU ETV4 COL1A1 LIMA1 GPSM3 PCSK1N ISYNA1 HAPLN3 BCLAF1 ARHGEF10 PTN LMO2 ERLIN1 LILRB5 COLEC12 HCCS AARS1 C22orf15 LRRC4 AFF3 RNF144B DMKN DHRS3 HMCN1 C5AR2 FANK1 NDRG2 PLPBP STOM MAPK8IP2 TEAD2 RUMY4 TSSK6 RNF207 RRP15 ZNF711 BCL2A1 NPVF SULT1A1 F2R KIF26B RGMB TREML2 KLHL4 FLI1 RLN2 ACTG2 GNA14 ZNF174 CD14 DAPK1 PPP4R4 MFAP3L TEKT3 PMEPA1 FAM110A CHST2 MLC1 EVA1C C1QTNF1 CD34 CDC42EP5 RNF14 MYOC C9orf50 SPINT1 DENND6B TYROBP TNFRSF13C IFITM2 LUZP2 ARHGAP4 TGFBI MGP FAM50B KLRF1 DCT CELF2 ADRB2 IL17B PSG9 NDRG4 KCNG2 DAGLA HBD TSPAN18 TNFAIP6 GRIN2D TMEM240 SIRPD PURG GATA6 NANOS3 PTPRE STOX2 MMP24 DNAJC5 PLCXD3 CALB2 HOXB8 CARD9 MILR1 SPTBN2 IVL MTHFS FRZB KLHL30 RSPH3 SVIL RAB29 PPM1H PTPRZ1 EML1 MFAP2 MEI1 SLC4A4 PDE6G RNMT RDH5 LFNG ARAP2 MMP17 TP53INP2 CHRM3 EFNB2 MAB21L1 OPA3 S100A1 PROCR TBXAS1 ADAM23 IL11 LSR DNTTIP1 IRX3 IKZF2 DBNDD1 ZNF521 C1orf162 OR1J4 HLA-DMA P4HA3 SCN4B PRUNE1 EPB41L3 HK1 GMPR2 CELF6 SLC22A17 EBF2 SPNS2 TMEM47 SYNPO2L KCNN3 KCNK6 PDE3A GABRA2 EMILIN2 ERICH2 SRSF12 NCAM2 SNX21 AOC3 NDP NPPC AKAP19 RTN4R CFLAR ARID4A IGFBP2 CCDC181 TBX3 AP3M2 PPP1R14A EFNA3 ACAN LUM PID1 PLCL1 MRPL18 GRTP1 OSBPL7 TLR8 CLEC14A MAT2B FAM171A2 CEL ERN1 TP53 CD86 TNNC1 HSD17B2 TLN1 FPGT-TNNI3K NMT1 MAP2K3 WNT16 PDE2A COXFA4L3 ALS2CL ARHGEF33 COL16A1 TMEM158 MED20 CCL13 SH3RF2 CCDC68 CLK1 DGKG CTU1 PRRT1 GPR137C BDNF ZFPM2 GPRC5B NUPR1 GGT5 UNC13D NXPH4 HLA-DPA1 FRK PCDHB2 ACKR3 SPP1 C6orf141 CADM4 ADRA2C IGSF23 SYT11 TAC3 LDLRAD4 P2RX7 ADM2 LTBR HBE1 MYO1D LDB2 TBX18 SORCS2 GATA3 LMCD1 GGPS1 TSPAN13 ST6GALNAC5 ANXA13 FOXRED2 ARAP3 TRMT11 MCAM SPARC CTH CDKN2B ANK3 CGREF1 FOXD1 OLFM1 HES4 ANXA2R SNCA RGS5 C19orf33 AMH EFS KRR1 IL2RB CCL11 ENG DENND3 PAK1 IL6R PSRC1 PSG8 INPP4B MYOCD CHRDL2 SPHK2 TNNT1 SNTB1 GAP43 HOXA10 RBP4 FLRT2 KDM3A CYP2J2 S100A8 SBK3 CDK15 OBSCN SIX1 CD79B SYT9 MYZAP CEP85L ADAMTS12 VAX2 AURKA TMEM102 SYNPO2 APCDD1L CLEC3B TMEM198 CHORDC1 RCOR2 GLIPR1 SCRG1 VASP SYCE1 LIMD2 ADAMTS13 IFT80 SYBU HTR1B PENK VIM SCG2 DGKH CLUL1 SEMA3E GPR183 GPX7 DCDC2B NPR1 ENTREP2 MPP1 NFE2 N4BP2L1 IMPA2 ADAMTSL4 GPC2 TMEM255A SDK1 CCDC74B PRDM1 FNDC1 PARP15 TMC6 SUPT20HL1 BAALC LIMCH1 LHFPL1 EBI3 NUP210 UNC13A TYRP1 RGS20 NAPRT ZNF362 NKX2-5 CACNG4 ZNF114 CCK SPTLC2 PPM1F USP53 SMPD3 GAS7 PRTG APOL1 RDH10 CMIP DPPA3 PTGFR TXNDC15 IGF2BP1 GFPT2 HIPK2 HAS1 PTK2B ABTB2 PIAS4 CLDN11 VTN PLEKHO2 RUNDC3B KCTD14 DBF4 ZNF519 RAP1GAP2 PCDHB3 GNG4 NDUFC2 TTC22 SEC61A2 C8orf34 PPFIA2 IFIT3 RPS6KA1 HLA-DPB1 IL20RA LAMA1 RANBP17 PTPN18 CA12 CDH4 CCDC184 BIRC3 SRGN MN1 RPP25 TPD52L1 CD1D NKX6-1 PTGES AMPH SEC16B GATA2 ARVCF RADIL NT5C1B-RDH14 ACVRL1 SMAD6 IL31RA GPKOW PPL S100A5 CCDC170 CD69 TMEM74 FAM162B SLITRK6 TENM3 MESP2 PPWD1 KPRP HIVEP3 FBXW7 IRAG1 ATP6V1B2 KIAA0040 CERS1 SPDYE3 SLC14A1 CEP89 ZNF662 ANKRD12 SPTLC3 SH2D5 RALB BCL3 PAPPA2 WSCD1 TSPAN7 KRT33B KCND2 CACNA2D1 ZSCAN2 OLFML2A BCL6 GRIA1 CSTA CD37 CAV1 GADD45A CPM KCNK1 KLHL13 MRAS ZNF451 TSNARE1 KCNMA1 IL15RA SLC16A3 MGLL APLP1 RTN1 RAB33A CRISPLD2 NUP62CL PSG2 COXFA4L2 FSBP LRRC3 KSR1 XG MYB C1QTNF4 KCNMB4 PM20D2 TCERG1 COL25A1 FAM76B CYP1B1 PTP4A3 ZFYVE21 IGFALS MYOZ2 ABCB1 EDN1 HS1BP3 NT5E FGD4 KRT8 CPED1 MYRF PPFIBP2 CA11 CST1 SYT15
